Gene lists read by software from the paper's tables and supplementary files (Rummagene). Names were converted to human gene symbols, whatever the organism studied; row order is not kept.

Genes (5): DTX3L, EDF1, NAMPT, PARP9, TGM2
Column: SMMD-5-e70029-s001.docx-0-Protein

Genes (12): CDH4, DTX3L, GAPDH, IGF2, ITGA2, ITGA7, KLK10, MMP19, MMP9, SCD, VCAM1, YBX2
Column: SMMD-5-e70029-s001.docx-1-Gene_name

Paper: PMC12893228
